Source: Rummagene, which extracts columns of genes from supplementary tables. Genes are given as human symbols even where the study used another organism, and not in the table's order.

Genes (5): IL17F IL4 IL10 IL6 IL22
Column: fimmu-08-00448.nxml--Cytokine
Caption: The frequency of CD4+CD**2**  Secreted cytokine production following BCG stimulation in healthy children vs those with TB diseaseIL1βIL17FIFNγTNFαIL10IL6IL22IL23IL4

Paper: PMC5403917
